Source: Rummagene, which extracts columns of genes from supplementary tables. Genes are given as human symbols even where the study used another organism, and not in the table's order.

Genes (26): ABCC8 AKT2 APPL1 CISD2 DCAF17 DNAJC3 DYRK1B GATA6 GCK HNF1A HNF4A INS INSR LMNA PAX6 PCBD1 PIK3R1 PLIN1 PPARG PPP1R15B RFX6 SLC29A3 TRMT10A WFS1 ZBTB20 ZFP57
Column: DMRR-41-e70087-s001.docx-0-Gene

Paper: PMC12445802
